Paper: PMC12481516
Source: Rummagene, which extracts columns of genes from supplementary tables. Genes are given as human symbols even where the study used another organism, and not in the table's order.

Column: Supplementary_file_1.docx-1-Inflammatory_variables_pg_mL
Genes (9): IL18 IL22 CX3CL1 CCL20 IL6 BDNF IL13 CXCL13 IL4
